Paper: PMC3556359
Source: Rummagene, which extracts columns of genes from supplementary tables. Genes are given as human symbols even where the study used another organism, and not in the table's order.

Column: v1.xml-Table_2-Human
Genes (6): TAF12, TAF1A, TAF1B, TAF1C, TAF1D, UBTF
